Paper: PMC11852063
Gene lists read by software from the paper's tables and supplementary files (Rummagene). Names were converted to human gene symbols, whatever the organism studied; row order is not kept.

Column: bioengineering-12-00197.nxml-Table_1-Gene_Symbol
Genes (6): ALPL, FGR, IL6, LMNA, MCL1, PPP2R2B

Column: bioengineering-12-00197.nxml-Table_1-Unnamed_1
Genes (6): ARRB2, MCUB, MRPS6, PLN, SREBF1, TFRC

Column: bioengineering-12-00197.nxml-Table_1-Unnamed_2
Genes (5): ACADL, DCN, IGF1, MAOA, NAMPT
